Paper: PMC8293628
Gene lists read by software from the paper's tables and supplementary files (Rummagene). Names were converted to human gene symbols, whatever the organism studied; row order is not kept.

Column: mmc6.xlsx-Supp_Table_5-Supplementary_Table_5_Upstream_regulators_of_differentially_expressed_genes
Caption: DEGs, i.e., transcriptional regulators that best explain the expression changes between fasting and refeeding (**Table S5**)  Table S5. Upstream regulators of differentially expressed genes, related to Figure 3
Genes (82): AFP, AKT1, ANK3, APP, ARSA, ATN1, ATRX, BACE1, BCKDK, CACNA1B, CARTPT, CASP2, CBL, CDK5, CDKN3, CERS2, CREB3, CREB3L1, CRHR1, DCC, DGCR8, EDN3, EGF, EGFR, EGR2, EIF2AK4, EIF4EBP1, ERCC6, FGF2, FGFR1, FGFR2, FYN, GAL3ST1, GOLGA3, HSF1, HSPA5, HTR4, HTT, INS, LIN9, MAP2K1, MAPK1, MAPK3, MECP2, MEF2A, MIB1, MPZ, MRTFA, MTOR, MXI1, MYBL2, MYC, MYO5A, MYOC, MYRF, NEUROD6, NPPA, PALS1, POU3F1, PRMT1, PSEN2, PTGER2, PTHLH, PTN, SEL1L, SERPINF1, SIX5, SLC16A2, SLC17A7, SMARCA4, SOD1, SOX2, SV2B, TBP, TCF7L2, TFRC, TNFRSF1A, TRAF2, USE1, XPC, YWHAZ, ZNF106

Column: mmc6.xlsx-Supp_Table_5-Unnamed_2
Genes (95): ABCA1, ACO1, ACTG1, ADORA2A, APBA1, APBA2, APOE, APP, AR, ARHGDIA, BACE1, BCL2L12, BDNF, CREB3L1, CREM, CST3, CTSB, CTSE, CYP27A1, DHCR24, DOCK3, ECE1, ECE2, EIF2B2, FBXL2, FMR1, GAST, GRK5, GSAP, HPSE, HSF1, HSPA5, HTT, IDE, IGF2BP1, ITM2B, KALRN, KLC1, LDLR, LMNB1, LRP6, MAP1B, MAPT, MECP2, MEP1B, MKNK1, MPZ, MSTN, MTOR, MYRF, NFASC, NGB, NKX2-1, NR1H3, NTN1, PAFAH1B2, PAFAH1B3, PAK3, PPARA, PPP3CA, PRKCB, PRKN, PRNP, PSEN1, QPCT, RELN, ROCK2, RTN4, RTN4R, SEMA3A, SEMA5A, SHC3, SIRT2, SLC12A5, SLC18A2, SLC6A2, SLC9A6, SMPD3, SNAPIN, SNCA, SNRPN, SOD1, SORCS1, SORL1, SPTBN4, STAG1, SYNJ1, TBP, TCF7L2, TIMP3, TSC2, USE1, WASF1, WNK3, YWHAZ

Column: mmc6.xlsx-Supp_Table_5-Unnamed_4
Genes (54): ADORA2A, APAF1, APP, ASIP, BCKDK, CREB3, CREB3L1, CYP27A1, DBH, DGCR8, DNMT1, EIF2AK4, FOXO1, GAS6, GHRL, GHSR, GPR17, HDAC5, HES1, HSPA5, HTT, LIPE, MAP2K1, MAPT, MAX, MECP2, MKNK1, MNT, MPZ, MYC, MYRF, NKX2-1, NPY2R, NR1H2, NRG1, PLAT, PPARGC1A, PPP3CA, PRMT1, PSEN1, RETN, SEL1L, SERPINF1, SH2B1, SIN3A, SIN3B, SMAD4, SOD1, TCF7L2, TFRC, TSC1, USF1, VGF, YWHAZ
